Paper: PMC5821397
Source: Rummagene, which extracts columns of genes from supplementary tables. Genes are given as human symbols even where the study used another organism, and not in the table's order.

Column: pone.0193278.s003.docx-0-Protein
Caption: CCL4 –were significantly upregulated in CT-positive patients compared to CT-negative patients (Table 1 and **S2 Table**)  The 92 inflammation proteins results, Mann–Whitney U test, ratios, sensitivity and specificity.All results are shown as normalised protein expression (NPX).(DOCX)  Click here for additional data file
Genes (71): CX3CL1, TNFSF14, CXCL6, IL13, NTF3, IL2RB, CSF1, IL4, TNFSF10, SLAMF1, IL18, NGF, ADA, FGF19, IL10RA, NRTN, LIF, IL20RA, MMP10, IL7, BDNF, CCL13, TNFRSF9, CST5, CD5, IFNG, HGF, CD244, CXCL9, TGFA, CD40, CCL11, CCL2, CCL19, TNFSF11, CD274, CCL25, TNFSF12, IL17A, IL2, LTA, CXCL10, IL5, TNF, IL10RB, TSLP, CD6, CCL20, IL12B, AXIN1, TNFRSF11B, CXCL11, KITLG, OSM, SIRT2, S100A12, CCL4, CXCL1, ARTN, SULT1A1, IL6, DNER, IL17C, CXCL5, CCL7, CCL8, CDCP1, CCL28, CCL23, IL10, LIFR
